Paper: PMC11938311
Gene lists read by software from the paper's tables and supplementary files (Rummagene). Names were converted to human gene symbols, whatever the organism studied; row order is not kept.

Column: KHVI_21_2483558.nxml-Table_4-DUBs
Genes (14): USP12 USP22 USP14 USP32 USP18 USP5 USP7 ATXN3 USP15 OTUB1 USP8 OTUD1 USP44 TNFAIP3
